Paper: PMC8796634
Gene lists read by software from the paper's tables and supplementary files (Rummagene). Names were converted to human gene symbols, whatever the organism studied; row order is not kept.

Column: 12882_2021_2593_MOESM2_ESM.docx-1-mRNA
Caption: by a single intra-peritoneal (IP) dose of folate (240 mg/kg body weight) in vehicle (0.**3**)  Additional file 2
Genes (26): ACTA1, CXCL11, NPPA, ARG1, TIMP1, PF4, CD163, NPPB, MMP2, TIMP4, CXCR3, MMP9, CAMK2D, ACTC1, CXCL10, TGFB1, CCL19, TNF, CXCL9, CD36, CCL20, CXCL13, IL17RA, CXCL12, PECAM1, VIM

Column: 12882_2021_2593_MOESM2_ESM.docx-2-mRNA
Caption: by a single intra-peritoneal (IP) dose of folate (240 mg/kg body weight) in vehicle (0.**3**)  Additional file 2
Genes (9): TGFB1, TNF, CD36, CCL2, CXCL10, GAPDH, IL6, COL1A1, FABP4
